Paper: PMC9830846
Source: Rummagene, which extracts columns of genes from supplementary tables. Genes are given as human symbols even where the study used another organism, and not in the table's order.

Column: 12967_2022_Article_3869.nxml--Cell_type
Caption: As CD**4**  Correlation analysis between HLA-DPA1 and CD4 and gene markers of different immune cells in HNSCC from the TIMER databaseCorCD8 + TCD8BT cell (general)CD3ECD2B cellCD79AMonocyteCD115 (CSF1R)TAMCD68IL10M1 macrophageIRF5M2 macrophageCD163VSIG4MS4A4ANeutr-ophilsCD11b (ITGAM)CCR7NK cellKIR2DL3KIR2DL4KIR3DL1KIR3DL2KIR3DL3KIR2DS4Dend-ritic cellHLA-DQB1HLA-DRABDCA-1BDCA-4CD11cT-bet (TBX21)Th1STAT1IFN-y(IFNG)TNF-a(TNF)Th2STAT5ASTAT6IL13TfhIL21Th17IL17ATregCCR8STAT5BTGFb(TGFb1)T-cell -exhau-stionCTLA4LAG3TIM-3(HAVCR2)GZMB
Genes (31): CCR7 CCR8 CD163 CD2 CD3E CD68 CD79A CD8B CTLA4 GZMB HLA-DQB1 HLA-DRA IL10 IL13 IL17A IL21 IRF5 KIR2DL3 KIR2DL4 KIR2DS4 KIR3DL1 KIR3DL2 KIR3DL3 LAG3 MS4A4A STAT1 STAT5A STAT5B STAT6 STIM1 VSIG4
